Paper: PMC7265988
Source: Rummagene, which extracts columns of genes from supplementary tables. Genes are given as human symbols even where the study used another organism, and not in the table's order.

Column: v1.xml-Table_2-target
Genes (12): CA9 CD274 CD44 CD8A EGFR ERBB2 ERBB3 FN1 FOLH1 GPA33 STEAP1 VEGFA
